Paper: PMC10205041
Source: Rummagene, which extracts columns of genes from supplementary tables. Genes are given as human symbols even where the study used another organism, and not in the table's order.

Column: Table2.docx-0-Target_gene
Caption: Click here for additional data file
Genes (18): SLC10A7, MMP20, FAM20A, AMELX, ENAM, LAMB3, CNNM4, DLX3, SACK1H, LAMC2, LTBP3, TGFBR2, COL7A1, ROGDI, WDR72, SLC24A4, COL17A1, AMBN

Column: Table1.doc-0-AAAS
Caption: Click here for additional data file
Genes (37): SOST, RIN2, AP1G2, SLC34A2, CSPP1, POLD1, PTHLH, SERPINF1, H1-7, DHODH, B4GALT7, MTERF2, GLI2, COL2A1, MASP1, IRF8, KCNJ1, EDA, KRT16, WNT3, TINF2, CPAP, NKG7, AIRE, SQSTM1, ORAI1, TCIRG1, CLDN16, LIMK1, CAMK4, PIGL, EVC, TSC2, VIPAS39, FRAS1, IFIH1, FGD1

Column: Table1.doc-0-ABCA5
Caption: Click here for additional data file
Genes (35): PTPN11, TMCO1, PIK3CA, SSUH2, IRX5, FREM2, FGF10, SLC34A3, KCNJ2, EDAR, IFITM5, SOX10, AKAP13, COL3A1, KRT17, MBTPS2, TCOF1, EVC2, HAX1, ORC1, BANF1, LMNA, AP3B1, WNT5A, SERPING1, DKC1, VPS13A, TSPEAR, CARD9, CLDN19, CEP152, CTNNB1, GLI3, POLR1C, NLRP1

Column: Table1.doc-0-ACP4
Caption: Click here for additional data file
Genes (37): G6PC1, CTNND1, GNAS, MED12, EDARADD, EXT1, SOX11, NOD2, HCCS, OSTM1, KRT5, KCTD1, SERPINH1, MUTYH, LONP1, WRN, POLR1D, NECTIN1, RNF10, TUFT1, APAF1, ITGA11, DLL1, FGF13, COL5A1, CFDP1, IFT122, CLDN3, TMEM165, DYNLT2B, BAZ1B, PIK3R1, CASP14, SLC35C1, STAT1, AKT1, VPS13B

Column: Table1.doc-0-ACPT
Caption: Click here for additional data file
Genes (36): ROGDI, KRT6A, CLEC7A, TWIST1, IFT140, STAT3, EFNB1, PITX2, DLX3, BCOR, CHD7, MED25, CCBE1, SLC37A4, SOX18, KDF1, XPR1, GALC, NOP10, MYCBP2, POLR3A, VPS33B, PAX3, APC, ITGA6, CTSC, SH3BP2, TMEM38B, LRFN2, EXT2, ALDH3A2, FGF23, GOLIM4, HEMK1, COL5A2, NECTIN4

Column: Table1.doc-0-ACVR1
Caption: Click here for additional data file
Genes (37): EYA1, CLRN1, IFT20, BLM, RAB23, HENMT1, TERT, TWIST2, VPS4B, MYO1H, CHPF, KDM6A, ITGB2, CCDC134, MEGF8, POLR3B, ZEB1, AR, ROR2, NOTCH2, SLC39A13, STIM1, SH3PXD2B, PAX9, TNFRSF11A, PKP1, GALNS, SOX2, EHMT1, ALPL, CTSK, DLX5, LRP4, FGF3, GORAB, COL6A1, KRT6B

Column: Table1.doc-0-ADAM10
Caption: Click here for additional data file
Genes (37): CCDC8, ALX3, PORCN, IFT43, ARHGAP6, COL7A1, RPS6KA3, BMP1, TNFRSF11B, ZEB2, NHERF1, TFAP2A, MYO7A, SHH, DMP1, KRT6C, PLEC, CNNM4, LRP5, FGF8, WDR19, SOX21, PCDH15, UBB, GALNT3, CHST3, RAI1, GPC3, HMBS, NOTCH3, SUFU, MEPE, ITGB4, EIF2AK1, KIF7, CUL7, EZR

Column: Table1.doc-0-ADAM15
Caption: Click here for additional data file
Genes (37): TFAP2B, KISS1, HMCN1, FGF9, LRP6, FADD, CD96, KRT83, SIX3, NOTUM, PPIB, SUMO1, RAPSN, ZFHX4, GPR68, DMTF1, SOX9, BMP2, MID1, AMBN, PCNT, SMAD3, WDR35, UBE3B, IGF1R, NAA10, COG6, COL9A1, ITGB6, RUNDC1, CYBA, ELANE, GAS1, CHSY1, TNFSF11, ARID1B, PLEKHM1

Column: Table1.doc-0-ADAMTS1
Caption: Click here for additional data file
Genes (37): BMP4, SP6, FAM111B, LSS, UBR1, GBP5, SUOX, COL10A1, DNM1, COL9A2, RUNX2, ITPR3, CYBB, NRAS, TGFA, IGSF3, FGFR1, WDR6, LAMA3, HNF1B, KISS1R, PDGFRB, AMELX, PLG, GREM1, CDC6, MMP1, ELN, RASGRP2, SLC10A7, NACC1, SMARCAL1, ZFPM1, TP63, CHUK, PRKAR1A, ATP6V0A2

Column: Table1.doc-0-ADAMTS10
Caption: Click here for additional data file
Genes (37): JAG1, COL11A1, PLK4, SP7, RBBP8, LTBP2, SLC13A5, FGFR2, PROK2, UHRF1, CDH1, ATP6V1B2, AMELY, KL, BRAF, SALL4, NSD1, MMP14, TACR3, SMARCD2, CIAPIN1, GDF5, NCF1, ZIC2, TRAF6, CYP27B1, COX7B, IKBKG, HOXB13, LAMB2, ADGRE2, DOCK8, FAM20A, WDR72, PDZD7, TGFB1, GREM2

Column: Table1.doc-0-ADAMTS2
Caption: Click here for additional data file
Genes (37): FGFR3, ZMPSTE24, FAM20B, SMG9, TBCE, SAMD12, SPARC, NSUN2, ENAM, DCAF17, ANOS1, HOXD13, RBM28, GJA1, PLOD1, LAMB3, TGFB2, GRHL2, WDR83, COL12A1, PROKR2, SLC20A1, CDH23, AMER1, ATP6V1C2, LTBP3, MMP2, C1R, NCF2, USH1C, CIB2, IL11RA, TRIM37, CREB3L1, PEX1, KLK4, DOK2

Column: Table1.doc-0-ADGRV1
Caption: Click here for additional data file
Genes (37): TRIP10, MMP20, RECQL4, IL17F, ATR, KMT2C, COL15A1, NSD2, FAM20C, SPARCL1, FKBP10, NCF4, SMO, AMTN, LAMC2, GRHL3, CDH3, SLC20A2, LTF, CKAP2L, ENPP1, NTRK1, C1S, PLXNB1, PEX26, KANSL1, USH1G, PSAP, TBX1, ZNF469, CREBBP, HRAS, TGFB3, GJB3, SAT1, DSG4, DEPTOR

Column: Table1.doc-0-ADNP
Caption: Click here for additional data file
Genes (36): SMOC2, SLC24A4, ZNF878, TGFBR1, MMP9, IL17RA, CROT, GRIP1, KAT6B, TBX2, PEX6, USH2A, HSPG2, SACK1H, PTCH1, ATRIP, SATB2, CLCN7, CCN6, LYSMD4, FLNA, KMT2D, PLXNB2, ANKH, LEF1, WHRN, RELT, DSP, NDN, EP300, GJB4, SPECC1L, COL17A1, CDKN1C, OBSL1, TRIP11

Column: Table1.doc-0-AGL
Caption: Click here for additional data file
Genes (36): PLXNB3, REST, CLDN1, SCARF2, SPP1, TRPS1, NFKBIA, PTCH2, DSPP, FBN1, ERCC3, LEMD3, GTF2I, FLNB, OCRL, KATNB1, SLC26A2, DGKG, CRTAP, MPPE1, WNT1, USP19, CDON, KRAS, TGFBR2, LYST, TBX22, COL1A1, IBSP, CA2, GJB6, ATRX, INSR, SNRPN, ANKRD11, PHEX

Column: Table1.doc-0-AHCY
Caption: Click here for additional data file
Genes (36): ERCC4, RFC2, PTDSS1, TBX3, CRTC2, AXIN2, P3H1, CELSR1, KAZN, CACNA1S, SNX33, SEC23A, SLC29A3, WNT10A, MSX1, CLDN10, ANTXR1, PHKA2, DVL1, NHS, ODAM, GTF2IRD1, TRPV3, VAV1, TGIF1, FERMT1, DHCR24, FN1, COL1A2, SPRED1, IDS, PLXND1, GLA, MAP2K1, IPO4, KREMEN1

Column: Table1.doc-0-AIP
Caption: Click here for additional data file
Genes (35): MSX2, CLDN15, ANTXR2, RIMS4, NIPBL, CACNB2, OFD1, PIGA, PTH1R, CSNK1A1, THRA, IRF6, WNT10B, B3GAT3, SOS1, SPRY4, KRT14, COL24A1, LIFR, FOXC1, SEC24D, GLB1, POC1A, SLC34A1, IDUA, DVL3, ERCC8, DHCR7, KCNH1, CELSR3, MAP2K2, TCEAL7, TSC1, FERMT3, VDR
